Paper: PMC11693610
Source: Rummagene, which extracts columns of genes from supplementary tables. Genes are given as human symbols even where the study used another organism, and not in the table's order.

Column: fcdhc-05-1501805.nxml-Table_2-Unnamed_0
Genes (6): ADIPOQ GHRL LEP NPY2R POMC PRKAA2
